Paper: PMC9639562
Gene lists read by software from the paper's tables and supplementary files (Rummagene). Names were converted to human gene symbols, whatever the organism studied; row order is not kept.

Column: ZJMA_10_2077905.nxml--Biomarker
Genes (7): CD274, SH3PXD2A, ROS1, BRAF, KRAS, ALK, EGFR
